Paper: PMC10565876 (part 7 of 21)
Gene lists read by software from the paper's tables and supplementary files (Rummagene). Names were converted to human gene symbols, whatever the organism studied; row order is not kept.

Column: mmc5.xlsx-DET1-PreyGene
Caption: Supplemental Table S5
Genes (1066): AAK1, AARS1, AASDH, ABCA12, ABCF1, ABCF2, ABCF3, ABHD14B, ABI1, ACACA, ACACB, ACLY, ACOT1, ACTBL2, ACTL9, ACTN1, ADAR, ADD1, ADD3, AFG2A, AFG3L2, AGTPBP1, AHCYL1, AHNAK, AHNAK2, AHSA1, AIP, AKAP1, AKAP12, AKAP17A, AKAP4, ALDH3A2, ALDH7A1, ALMS1, AMPD2, ANAPC1, ANKHD1, ANKRD17, ANKRD28, ANXA1, ANXA2, ANXA5, AP3B1, AP3D1, APBB1, APC, ARAP1, ARCN1, ARF3, ARFGAP1, ARFGAP2, ARFGAP3, ARFGEF2, ARFGEF3, ARGLU1, ARHGAP1, ARHGAP21, ARHGAP28, ARHGAP29, ARHGAP32, ARHGAP35, ARHGEF10, ARHGEF18, ARHGEF28, ARHGEF40, ARID1B, ARL6IP4, ARPC4, ARPIN, ASAP1, ASCC3, ASNS, ASPSCR1, ATG16L1, ATG2B, ATG3, ATP5F1A, ATP5F1B, ATP6V1A, ATXN2, ATXN2L, ATXN3, BAG2, BAG3, BAZ1A, BAZ2A, BBX, BCAS3, BCL2L2, BEX3, BIRC6, BLVRA, BOLA2, BRAP, BRIP1, BUB1B, BZW1, CACNA1D, CACYBP, CAD, CALB2, CALD1, CALM3, CAMSAP1, CAP1, CAPN1, CAPZA1, CAPZA2, CAPZB, CARMIL1, CASP4, CAST, CAVIN1, CBL, CCDC102A, CCDC124, CCDC25, CCDC43, CCDC47, CCDC50, CCDC6, CCDC85C, CCDC88A, CCT2, CCT5, CCT6A, CCT8, CCZ1, CD2AP, CDC16, CDC23, CDC27, CDC37, CDH15, CDK2, CDK4, CDR2L, CDV3, CEBPZ, CELF1, CENPE, CENPT, CEP131, CEP170, CEP192, CEP43, CEP44, CEP85, CEP97, CFAP36, CFL1, CHMP2B, CHMP4B, CHMP5, CHORDC1, CIAPIN1, CIP2A, CKAP5, CLASP1, CLASP2, CLCN7, CLIC1, CLINT1, CLMN, CLTC, CMSS1, CMTR1, CNDP2, CNN2, CNN3, CNOT1, CNOT12, CNTLN, COMMD8, COPA, COPB1, COPB2, COPG2, COPRS, COPS3, COPS5, COPS7A, COPS7B, COPZ1, COPZ2, CORO1B, CORO1C, CPNE3, CPSF3, CPVL, CRACD, CREBBP, CRK, CRKL, CROCC, CRYBG3, CSDE1, CSE1L, CSNK1A1, CSRP1, CSTB, CSTF2, CSTF2T, CTNNA1, CTNND1, CTPS1, CTSB, CTSV, CTTN, CTTNBP2NL, CUL4A, CYB5B, CYLD, DBN1, DBNL, DCD, DCP1A, DCP1B, DCTN1, DCTN2, DCTN4, DCUN1D1, DDB1, DDHD1, DDX19A, DDX27, DDX3X, DDX5, DDX6, DEK, DENND4C, DET1, DHRS2, DHX15, DHX29, DHX8, DHX9, DIAPH2, DIP2A, DLG1, DLG5, DLGAP5, DNAAF2, DNAH11, DNAJA1, DNAJA2, DNAJB1, DNAJC13, DNAJC7, DNM1L, DNMBP, DOCK7, DOCK9, DOK1, DPYSL2, DPYSL3, DPYSL4, DSC1, DSG1, DSP, DST, DTX3L, DUSP22, DVL1, DVL2, DVL3, DYNC1H1, DYNC1I2, DYNC1LI1, DYNC1LI2, ECD, ECPAS, EDC4, EDF1, EEF1A1, EEF1A2, EEF1B2, EEF1D, EEF1G, EEF2, EFHD2, EGLN1, EHBP1, EHBP1L1, EIF2A, EIF2S1, EIF2S2, EIF3A, EIF3B, EIF3D, EIF3F, EIF3G, EIF3J, EIF4A1, EIF4B, EIF4ENIF1, EIF4G2, EIF4G3, EIF4H, EIF5, EIF5A, EIF5B, ELMO2, ELOC, ELP4, EML4, ENAH, ENO1, ENSA, EPB41, EPHA2, EPPK1, EPRS1, EPS15, EPS15L1, EPS8L2, ERBIN, ERC1, ERC2, ERCC6L, ESYT1, ETF1, EXOC3, EXOC4, EXOC5, EZR, FAM107B, FAM114A1, FAM114A2, FAM120A, FAM171B, FAM91A1, FASN, FBXO24, FBXO5, FEN1, FERMT2, FHL1, FHOD1, FKBP3, FKBP4, FLNA, FLNB, FLNC, FN3KRP, FRYL, FSCN1, FUBP1, FUBP3, FUS, FXR1, FXR2, G3BP1, G6PD, GAPDH, GAPVD1, GART, GCN1, GDI2, GEMIN5, GGA1, GGA3, GIGYF1, GIGYF2, GLMN, GLRX, GMPS, GNB2, GNL2, GOLGA3, GPHN, GPN1, GPRIN1, GSDME, GSPT1, GTF2A1, GTF3C5, H1-0, H1-1, H2AC11, H2BC18, H4C1, HACD3, HAUS6, HBS1L, HCFC1, HDAC5, HDLBP, HEATR5A, HELZ, HGS, HIVEP1, HK1, HLCS, HMCN1, HMMR, HNRNPA1, HNRNPA2B1, HNRNPC, HNRNPD, HNRNPF, HNRNPH3, HNRNPK, HNRNPL, HNRNPM, HNRNPU, HS1BP3, HSD17B10, HSP90AA1, HSP90AB1, HSP90B1, HSPA1A, HSPA4, HSPA5, HSPA8, HSPA9, HSPB1, HSPH1, HUWE1, IBTK, IDH1, IFIT5, IFT172, IFT74, IGBP1, IGF2BP2, IGF2R, IL18, ILK, IMPDH2, INPP5A, INPP5F, INTS4, IP6K1, IPO5, IPO7, IPO8, IPO9, IRAK1, ISG15, IST1, ITPRID2, ITSN1, ITSN2, JMJD1C, JPT1, JUP, KANK2, KARS1, KATNA1, KEAP1, KIAA1217, KIAA1671, KIF11, KIF13A, KIF13B, KIF1B, KIF3B, KIF5B, KIFBP, KIRREL1, KLC1, KLC2, KLHL38, KNL1, KNTC1, KPRP, KRI1, KRT18, KTN1, LARP1, LARP4, LARS1, LASP1, LBR, LCP1, LDHA, LDHB, LGALS1, LIMA1, LIMCH1, LIMD1, LINGO4, LMNA, LPP, LRBA, LRRC59, LRRC7, LRRFIP1, LRTM3, LSM14B, LUZP1, LYPLA2, LZIC, M1AP, MACF1, MAD2L2, MADD, MAEL, MAGEA4, MAGEB2, MAGEC1, MAGED1, MAGED2, MAGI1, MAP1B, MAP2, MAP3K14, MAP3K20, MAP4, MAP4K4, MAP7D3, MARF1, MAST4, MASTL, MATR3, MAVS, MB21D2, MCCC1, MCCC2, MCM6, MICAL3, MICALL1, MISP, MITF, MLH1, MOB3A, MRE11, MRTFB, MSN, MSRB3, MTHFD1, MTR, MTUS1, MVP, MYH14, MYH8, MYH9, MYL12A, MYL6, MYLK, MYO1B, MYO6, MYO9A, MYO9B, N4BP1, N4BP2, NAA30, NAA35, NACA, NANP, NAP1L1, NAP1L4, NASP, NBAS, NCAPG, NCAPH, NCK1, NCK2, NCKAP5L, NECAP1, NEDD4L, NEDD8, NEK9, NELFCD, NES, NEXN, NF1, NF2, NFAT5, NFATC1, NFKB2, NFKBIE, NHLRC2, NLRC4, NMT1, NOL11, NONO, NOXA1, NPEPPS, NPM1, NR2E3, NR3C1, NRBF2, NRBP1, NSF, NSFL1C, NUCLEOLIN, NUDC, NUDCD2, NUDCD3, NUDT2, NUDT5, NUMB, NUMBL, NUP133, NUP160, NUP214, NUP88, NUP98, OBSCN, OCIAD1, OGA, OLA1, OPTN, ORC2, OSBPL10, OSBPL11, OSBPL9, OXSR1, PABPC1, PAGE2, PAICS, PAIP1, PAK2, PALD1, PALLD, PALM2AKAP2, PAPOLB, PARD3, PARP4, PASK, PATJ, PATL1, PAWR, PBK, PC, PCBP1, PCBP2, PCCA, PCCB, PCM1, PCMT1, PCNP, PDAP1, PDCD6IP, PDIA3, PDIA6, PDLIM4, PDLIM5, PDLIM7, PEA15, PEAK1, PEPD, PES1, PEX5, PFAS, PFDN2, PFKFB2, PFKL, PFKM, PFN2, PGAM1, PGRMC2, PHACTR4, PHB2, PHF3, PHGDH, PHLDB1, PHLDB2, PICALM, PIH1D1, PIK3AP1, PIK3C2A, PINX1, PITHD1, PKDREJ, PKHD1L1, PKM, PKN2, PKP2, PLEC, PLEKHA5, PLEKHG3, PLEKHH3, PLIN3, PLRG1, PLS1, PLS3, PNN, POLR2A, PPEF2, PPFIBP1, PPIA, PPID, PPM1B, PPME1, PPP1CB, PPP1R12A, PPP1R13L, PPP1R18, PPP1R2, PPP1R9B, PPP2R2A, PPP2R3A, PPP3CA, PPP5C, PPP6R2, PPP6R3, PRDX1, PRDX2, PRDX3, PRDX5, PRDX6, PRKAB1, PRKAR2A, PRKDC, PRMT7, PRRC2A, PRRC2B, PRRC2C, PRUNE1, PSMC2, PSMD1, PSMD12, PSMD2, PSMD4, PSMD8, PSME1, PSME2, PSPC1, PTBP1, PTGES3, PTK2, PTK2B, PTPN11, PTPN12, PTPN23, PUF60, PUM1, PYCR1, R3HCC1L, RAB11FIP1, RAB11FIP5, RABGAP1, RACK1, RAI14, RALY, RAN, RANBP1, RANBP2, RANBP3, RANGAP1, RAPGEF6, RAPH1, RARS1, RASSF8, RBM12, RBM26, RBM39, RBMS2, RBMX, RCC2, RDX, RECQL4, RELA, REPS1, RGPD3, RIC8A, RIPK1, RLF, RNF213, RNF214, ROCK1, ROCK2, RPAP3, RPL11, RPL13, RPL14, RPL15, RPL17, RPL18, RPL18A, RPL22, RPL23, RPL24, RPL27, RPL27A, RPL3, RPL4, RPL5, RPL6, RPL7A, RPL8, RPLP2, RPRD2, RPS11, RPS14, RPS15A, RPS23, RPS24, RPS27, RPS3, RPS3A, RPS4X, RPS6, RPS6KA1, RPS8, RRBP1, RSBN1L, RSL1D1, RTCB, RTN4, RUNX2, RUVBL1, S100A10, S100A11, S100A16, S100Z, SAFB, SAP130, SAP30BP, SART1, SCAF4, SCN2A, SCYL2, SEC16A, SEC23IP, SEC24B, SEC24C, SEC31A, SEH1L, SERBP1, SERPINB12, SF1, SF3B1, SF3B2, SF3B3, SH3BP5L, SH3GL1, SH3KBP1, SH3PXD2B, SH3RF1, SHC1, SHROOM2, SHTN1, SIN3A, SIPA1L1, SKA3, SKIC2, SKP1, SLAIN2, SLC25A3, SLC25A5, SLC30A1, SLK, SMAP1, SMARCAD1, SMARCC1, SMCHD1, SMCR8, SMG7, SMG8, SMG9, SNAP23, SNAP29, SND1, SNRPD1, SNX1, SNX2, SNX4, SNX5, SNX6, SNX9, SON, SPAG1, SPAG5, SPART, SPTAN1, SPTBN1, SPTSSA, SRP54, SRP68, SRRM1, SRRM2, SRSF11, SRSF7, SSH1, SSH3, SSR4, SSRP1, ST13, STAM, STAM2, STAMBP, STAT1, STAT2, STAT3, STAU1, STAU2, STIP1, STK38, STMN1, STON2, STRAP, STRN, STRN3, STUB1, SUGP2, SUGT1, SUPT5H, SURF4, SVEP1, SVIL, SWAP70, SYNE2, SYNJ1, SYNJ2, SYNPO, SYNRG, SZT2, TAB2, TACC1, TACC3, TAF1, TAF7, TAGLN, TAGLN2, TANC1, TANGO6, TAOK3, TARDBP, TARS1, TASOR, TASOR2, TBC1D15, TBC1D2B, TBC1D5, TBC1D8, TBCB, TCHP, TCP1, TEAD1, TEX2, TEX30, TFCP2, TFE3, TIPRL, TJP1, TK1, TLN1, TLN2, TMEM263, TMOD3, TMSB4X, TNRC6A, TNRC6B, TNS3, TOGARAM2, TOM1, TOMM34, TOX4, TP53BP2, TPD52, TPM3, TPR, TRIM25, TRIM56, TRIO, TRIP6, TRMT6, TSC1, TTC1, TTC28, TTC4, TTC9C, TTF2, TTI1, TTN, TUBA1B, TUBA1C, TUBA3E, TUBB, TUBB2B, TUBB6, TUBGCP3, TUFM, TUT4, TWF1, TWF2, TXN, TXNDC12, TXNDC9, TXNL1, TYMS, U2SURP, UBA1, UBA6, UBAP2, UBAP2L, UBC, UBE2M, UBE2O, UBFD1, UBN2, UBP1, UFD1, UNC45A, UPF1, UQCRC1, URI1, USP10, USP14, USP15, USP19, USP5, USP54, USP8, USP9X, UTRN, VAPA, VAPB, VARS1, VASP, VCL, VCP, VCPIP1, VDAC1, VDAC2, VDAC3, VIM, VPS13C, VPS52, VPS72, WARS1, WASF2, WASHC2C, WBP11, WDHD1, WDR33, WDR44, WIPI1, WIPI2, WNK1, WNK2, WWOX, XIAP, XIRP1, XRN1, YAP1, YARS1, YKT6, YLPM1, YTHDC2, YTHDF1, YTHDF2, YWHAB, YWHAE, YWHAQ, ZBTB21, ZBTB33, ZC3H4, ZC3H7A, ZC3HAV1, ZCCHC17, ZEB1, ZFAND4, ZFHX2, ZFR, ZFYVE16, ZGRF1, ZMYM1, ZNF185, ZNF280C, ZNF622, ZYX

Column: mmc5.xlsx-DTL-Prey
Caption: Supplemental Table S5
Genes (262): ABHD14B, ACACA, ACACB, AHNAK, AHNAK2, AKAP4, ALMS1, ANXA2, ARGLU1, ARHGEF15, ARID1A, ARID1B, ATP5F1A, ATP6V1A, ATP9B, ATR, BIVM-ERCC5, BMS1, BOLA2, CALML5, CBX5, CCDC85B, CCDC88A, CCT2, CCT6A, CCT8, CD2AP, CFL1, CHD4, CHERP, CKAP5, CKMT1A, COL4A1, COL6A1, COPS7A, CORO1B, CP, CSNK2A1, CSTF2T, CTNNA1, CTTNBP2, DCD, DDHD1, DDX17, DDX3X, DDX5, DEK, DENND3, DHRS2, DHX9, DIAPH2, DIS3, DOCK7, DSC1, DSG1, DSG4, DSP, DTL, DYNC1I2, EEF1A1, EEF1D, EEF1G, EHBP1L1, EIF4A1, EIF4B, EIF4G3, EIF5, ESRP2, FABP5, FASN, FAU, FBL, FGG, FLNA, FLNC, FN1, FSIP2, FUS, GAPDH, GIGYF2, GPATCH11, H1-0, H1-10, H1-2, H1-4, H2AC11, H2BC18, H3-4, H4C1, HCFC1, HK1, HMGA1, HMGB1, HNRNPA0, HNRNPA1, HNRNPA2B1, HNRNPA3, HNRNPF, HNRNPK, HNRNPL, HNRNPU, HSP90AA1, HSP90AB1, HSP90B1, HSPA1A, HSPA5, HSPA8, HSPA9, HSPB1, HSPG2, HSPH1, ILF3, INPPL1, INTS8, ISY1, JUP, KHDRBS1, KPRP, KRT18, LAP3, LDHB, LGALS1, LIMA1, LIMD1, LMNA, LUC7L2, LUC7L3, LZTFL1, MAGEB2, MAP4, MAPK6, MCCC1, MKI67, MOV10L1, MPP4, MRE11, MRTFB, MSRB3, MYH14, MYH9, MYOF, NAA35, NACA, NASP, NEDD1, NFRKB, NOLC1, NONO, NOP2, NOTCH2, NPM1, NUCLEOLIN, NUDC, NUDCD3, NUMA1, OR5K3, PAPOLG, PC, PCBP1, PCBP2, PCCA, PCCB, PDCD6IP, PDIA3, PDLIM4, PES1, PFDN2, PFDN6, PFN2, PKM, PKP1, PLEC, PNN, POGZ, PPIB, PRDX1, PRDX6, PREX1, PRPF38A, PRPF40A, PSMD1, RAB1A, RACGAP1, RANBP2, RASSF2, RBM26, RBM39, RBMX, RCC2, RIC8A, RIGI, RPL10, RPL13, RPL14, RPL18A, RPL22, RPL24, RPL6, RPL7, RPL8, RPS23, RPS26, RPS27, RPS3, RPS6, RPS8, RPS9, RUVBL1, SAP30BP, SERPINB12, SF3B2, SFPQ, SKIC2, SLC25A5, SON, SRRM1, SRRM2, SRSF1, SRSF10, SRSF11, SRSF2, SRSF3, SRSF6, SRSF7, SSRP1, ST13, STIP1, STK38, SUB1, SYMPK, TBC1D32, TCOF1, TCP1, TEAD1, TGM2, THOC2, THRAP3, TLE4, TMPRSS13, TOP1, TOX4, TPR, TRA2B, TRANK1, TUBA1B, TUBB, TUBB3, TUFM, TXNL1, U2AF2, U2SURP, UBC, USP17L10, VBP1, VCPIP1, VDAC2, VIM, WASHC4, ZBTB33, ZGRF1, ZMYM4, ZNF568

Column: mmc5.xlsx-DTL-PreyGene
Caption: Supplemental Table S5
Genes (261): ABHD14B, ACACA, ACACB, AHNAK, AHNAK2, AKAP4, ALMS1, ANXA2, ARGLU1, ARHGEF15, ARID1A, ARID1B, ATP5F1A, ATP6V1A, ATP9B, ATR, BMS1, BOLA2, CALML5, CBX5, CCDC85B, CCDC88A, CCT2, CCT6A, CCT8, CD2AP, CFL1, CHD4, CHERP, CKAP5, CKMT1A, COL4A1, COL6A1, COPS7A, CORO1B, CP, CSNK2A1, CSTF2T, CTNNA1, CTTNBP2, DCD, DDHD1, DDX17, DDX3X, DDX5, DEK, DENND3, DHRS2, DHX9, DIAPH2, DIS3, DOCK7, DSC1, DSG1, DSG4, DSP, DTL, DYNC1I2, EEF1A1, EEF1D, EEF1G, EHBP1L1, EIF4A1, EIF4B, EIF4G3, EIF5, ESRP2, FABP5, FASN, FAU, FBL, FGG, FLNA, FLNC, FN1, FSIP2, FUS, GAPDH, GIGYF2, GPATCH11, H1-0, H1-10, H1-2, H1-4, H2AC11, H2BC18, H3-4, H4C1, HCFC1, HK1, HMGA1, HMGB1, HNRNPA0, HNRNPA1, HNRNPA2B1, HNRNPA3, HNRNPF, HNRNPK, HNRNPL, HNRNPU, HSP90AA1, HSP90AB1, HSP90B1, HSPA1A, HSPA5, HSPA8, HSPA9, HSPB1, HSPG2, HSPH1, ILF3, INPPL1, INTS8, ISY1, JUP, KHDRBS1, KPRP, KRT18, LAP3, LDHB, LGALS1, LIMA1, LIMD1, LMNA, LUC7L2, LUC7L3, LZTFL1, MAGEB2, MAP4, MAPK6, MCCC1, MKI67, MOV10L1, MPP4, MRE11, MRTFB, MSRB3, MYH14, MYH9, MYOF, NAA35, NACA, NASP, NEDD1, NFRKB, NOLC1, NONO, NOP2, NOTCH2, NPM1, NUCLEOLIN, NUDC, NUDCD3, NUMA1, OR5K3, PAPOLG, PC, PCBP1, PCBP2, PCCA, PCCB, PDCD6IP, PDIA3, PDLIM4, PES1, PFDN2, PFDN6, PFN2, PKM, PKP1, PLEC, PNN, POGZ, PPIB, PRDX1, PRDX6, PREX1, PRPF38A, PRPF40A, PSMD1, RAB1A, RACGAP1, RANBP2, RASSF2, RBM26, RBM39, RBMX, RCC2, RIC8A, RIGI, RPL10, RPL13, RPL14, RPL18A, RPL22, RPL24, RPL6, RPL7, RPL8, RPS23, RPS26, RPS27, RPS3, RPS6, RPS8, RPS9, RUVBL1, SAP30BP, SERPINB12, SF3B2, SFPQ, SKIC2, SLC25A5, SON, SRRM1, SRRM2, SRSF1, SRSF10, SRSF11, SRSF2, SRSF3, SRSF6, SRSF7, SSRP1, ST13, STIP1, STK38, SUB1, SYMPK, TBC1D32, TCOF1, TCP1, TEAD1, TGM2, THOC2, THRAP3, TLE4, TMPRSS13, TOP1, TOX4, TPR, TRA2B, TRANK1, TUBA1B, TUBB, TUBB3, TUFM, TXNL1, U2AF2, U2SURP, UBC, USP17L10, VBP1, VCPIP1, VDAC2, VIM, WASHC4, ZBTB33, ZGRF1, ZMYM4, ZNF568

Column: mmc5.xlsx-EED-Prey
Caption: Supplemental Table S5
Genes (776): ABHD14B, ACACA, ACACB, ACIN1, ACOT1, ACTN3, ADAR, ADNP, AFF4, AHCTF1, AHNAK, AHNAK2, AHSA1, ALMS1, ANAPC4, ANKRD17, ANLN, ANP32E, ANXA1, ANXA2, ARF3, ARFGAP1, ARGLU1, ARHGEF4, ARID1A, ARID1B, ARID2, ARPIN, ASCC3, ATF7IP, ATG2B, ATP5F1A, ATP9B, ATR, BAG3, BAZ1A, BAZ1B, BAZ2A, BAZ2B, BBX, BCL9, BCL9L, BCLAF1, BMS1, BOD1L1, BOLA2, BOP1, BPTF, BRD4, BRIP1, BTAF1, CACNA1E, CACYBP, CALD1, CAPZB, CBX3, CCAR1, CCAR2, CCDC174, CCNK, CCNT1, CCT8, CD2AP, CDC37, CDC5L, CDK11B, CDK12, CDK2, CDK7, CDV3, CEBPZ, CENPC, CENPF, CENPT, CFAP91, CFDP1, CFL1, CFTR, CHAMP1, CHD3, CHD4, CHD7, CHD8, CHERP, CHMP4B, CHMP5, CHORDC1, CHTF18, CIAPIN1, CIC, CKAP5, CLINT1, CMTR1, CNN2, CNN3, CNTN5, COIL, COPG2, CORO1B, CPNE3, CPSF6, CREM, CRK, CRKL, CRNKL1, CSE1L, CSRP1, CSTF2, CSTF2T, CTCF, CTDP1, CTSB, CTTN, CWC15, CWC27, CWF19L2, CYLD, DBN1, DCAF13, DCD, DDA1, DDX10, DDX18, DDX21, DDX39A, DDX39B, DDX41, DDX42, DDX49, DDX5, DEK, DFFA, DHRS2, DHX15, DHX16, DHX9, DIAPH2, DIDO1, DKC1, DNAH14, DNAJC8, DNMT1, DNTTIP2, DOCK9, DSP, DUT, DVL2, DVL3, ECT2L, EDF1, EED, EEF1A1, EEF1A2, EEF1D, EEF1G, EEF2, EFHD2, EHMT2, EIF2S1, EIF3D, EIF4A1, EIF4B, EIF4H, EIF5, ELF2, ELOA, ELP4, EMD, EMSY, ENO1, EP400, ERC1, ERH, ERO1A, ESF1, EVPL, EXOSC10, EYA3, EZH1, EZH2, FABP5, FAM107B, FAM193A, FAM32A, FAM50A, FASN, FBF1, FEN1, FHL1, FIP1L1, FKBP4, FLNA, FLNC, FLYWCH2, FMNL1, FMR1, FN3KRP, FNBP4, FOXK1, FSCN1, FTSJ3, FUBP1, FUS, GABPA, GAPDH, GART, GATAD2A, GATAD2B, GEMIN5, GIGYF2, GLRX, GLYR1, GMPS, GNL2, GPATCH1, GPATCH4, GPATCH8, GPKOW, GSE1, GTF2A1, GTF2E1, GTF2E2, GTF2F2, GTF3C1, GTF3C4, H1-0, H1-10, H1-2, H1-4, H2AC12, H2BC13, H3C1, H4C1, HAT1, HCFC1, HDAC1, HDGF, HDGFL2, HEATR1, HEATR5A, HEXIM1, HIVEP1, HJURP, HLCS, HMGA1, HMGB1, HNRNPA0, HNRNPA1, HNRNPA2B1, HNRNPA3, HNRNPC, HNRNPD, HNRNPDL, HNRNPF, HNRNPH3, HNRNPK, HNRNPL, HNRNPM, HNRNPR, HNRNPU, HNRNPUL1, HOOK1, HP1BP3, HSF1, HSP90AA1, HSP90AB1, HSP90B1, HSPA1A, HSPA5, HSPA8, HSPB1, HSPH1, IARS1, IFI16, IFIT3, IK, ILF3, ILKAP, INTS12, IP6K1, IQCN, IRF2BP2, ISY1, JMJD1C, JPT1, JUN, JUNB, JUP, KATNA1, KBTBD7, KDM3B, KHDRBS1, KHSRP, KIAA1143, KIF23, KIF3B, KIF4A, KMT2A, KMT2B, KNL1, KNOP1, KPNB1, KPRP, KRI1, KRT18, LARP1, LARP7, LASP1, LBR, LDHA, LDHB, LEMD3, LENG8, LGALS1, LGALS7, LIMA1, LIN54, LMNA, LRPPRC, LUC7L2, LUC7L3, LYPLA2, LZIC, MACF1, MAEA, MAGEA4, MAGEB2, MAGED2, MAGOHB, MAP4, MAST4, MASTL, MATR3, MCCC1, MCCC2, MCM3, MCM3AP, MCM4, MDC1, MED1, MEF2D, MEPCE, METTL14, METTL3, MFAP1, MGA, MICAL3, MIDEAS, MIS18BP1, MITF, MKI67, MLH1, MMRN1, MPHOSPH10, MRE11, MRTFB, MSANTD2, MSH6, MSRB3, MTA1, MTA2, MTUS1, MYBBP1A, MYH14, MYH9, MYOF, N4BP1, NACA, NACC1, NANP, NASP, NAT10, NBN, NCOA2, NCOA6, NCOR1, NCOR2, NEDD8, NELFA, NELFCD, NELFE, NES, NF2, NFAT5, NFIA, NFRKB, NIPBL, NKRF, NMT1, NOL10, NOL11, NOL8, NOLC1, NONO, NOP2, NOP56, NOP58, NPAT, NPM1, NR2C2, NSFL1C, NSRP1, NUCKS1, NUCLEOLIN, NUDC, NUDCD3, NUDT21, NUDT5, NUFIP2, NUMA1, NUMB, NUP153, NUP214, NUP50, NUP98, ORC2, OSBPL9, PABPN1, PAGE2, PALLD, PAPOLA, PAPOLB, PARP1, PARP14, PC, PCBP1, PCBP2, PCCA, PCCB, PCF11, PCM1, PCMT1, PCNA, PCNP, PDAP1, PDCD6IP, PDIA3, PDIA6, PDLIM4, PDLIM5, PDS5A, PDS5B, PES1, PGAM1, PGRMC2, PHAX, PHF12, PHF3, PHKA1, PINX1, PKM, PLEC, PLIN3, PLRG1, PML, PMS2, PNISR, PNN, POGK, POGZ, POLD1, POLD3, POLDIP3, POLH, POLR1E, POU2F3, PPIL4, PPM1G, PPME1, PPP1R10, PPP2R2A, PPP4R3A, PPP4R3B, PRDM2, PRDX1, PRDX2, PRDX3, PRDX4, PRDX6, PRKCSH, PRKDC, PRPF3, PRPF31, PRPF40A, PRRC2A, PRRC2C, PSIP1, PSMD1, PSMD4, PSMD8, PSME3, PSME3IP1, PSPC1, PTBP1, PTPN11, PTPN23, PUF60, PUS7, PXN, QRICH1, QSER1, RAB1A, RACK1, RAD21, RAN, RANBP2, RANBP3, RB1, RBBP6, RBL1, RBL2, RBM10, RBM11, RBM12, RBM14, RBM17, RBM19, RBM25, RBM26, RBM27, RBM33, RBM39, RBM5, RBM6, RBMX, RCC2, RECQL, RFC1, RFC4, RFX1, RIF1, RLF, RNF113A, RNMT, RPA1, RPL11, RPL13, RPL15, RPL18, RPL18A, RPL23A, RPL24, RPL27, RPL4, RPL5, RPL6, RPL7A, RPL8, RPRD2, RPS11, RPS14, RPS23, RPS24, RPS26, RPS4X, RPS6, RPS6KA1, RPS8, RPUSD2, RREB1, RRP12, RRS1, RSBN1, RSF1, RSL1D1, RSRC2, RTF1, RUNX2, RUVBL1, S100Z, SAFB, SAFB2, SAGE1, SAP130, SAP30BP, SARNP, SART1, SART3, SBNO1, SCAF1, SCAF11, SCAF4, SCML2, SDE2, SENP6, SERBP1, SERPINB3, SET, SETD2, SETX, SF1, SF3A1, SF3B1, SF3B2, SFPQ, SFSWAP, SH3PXD2B, SIN3A, SIN3B, SIX4, SLC25A3, SLC25A5, SLC4A1AP, SLTM, SLU7, SLX9, SMARCA4, SMARCA5, SMARCC1, SMARCE1, SMCHD1, SMTN, SNRNP200, SNRPA1, SNRPD1, SNRPD2, SNRPD3, SNRPN, SNW1, SNX1, SON, SOX9, SP100, SPEN, SPTBN1, SRFBP1, SRP68, SRRM1, SRRM2, SRSF11, SRSF6, SRSF7, SSB, SSH3, SSRP1, STAG1, STAT1, STAT3, STAU1, STIP1, STK38, STMN1, STRAP, SUB1, SUGP1, SUGP2, SUGT1, SUPT16H, SURF6, SUZ12, SYNE2, SZT2, TAF1, TAF2, TAF6, TAF7, TAF9, TAGLN2, TARDBP, TASOR, TASOR2, TBC1D8, TCERG1, TCF20, TCOF1, TCP1, TEX101, TFIP11, THOC2, THRAP3, TIPRL, TLK2, TLN1, TMPO, TMSB4X, TOP2A, TOP2B, TOX4, TP53BP1, TPM3, TPR, TPX2, TRA2B, TRIM28, TRMT5, TRMT6, TUBA1B, TUBA3E, TUBB, TUBB3, TUBB6, TUFM, TWF2, TXN, TXNDC12, TXNL1, U2SURP, UBA3, UBC, UBE2O, UBR5, UBXN7, UFD1, UIMC1, UQCRC1, USP14, USP15, USP28, USP36, USP5, USP7, UTP14A, VCPIP1, VDAC2, VIM, VPS33A, WAC, WAPL, WBP11, WDHD1, WDR33, WDR36, WDR43, WDR70, WDTC1, WIPI1, WIPI2, WRNIP1, XAB2, XPC, XRCC1, XRCC6, XRN1, XRN2, YAP1, YBX1, YEATS2, YLPM1, YWHAB, YWHAQ, YWHAZ, YY1, ZBTB21, ZBTB33, ZBTB9, ZC3H11A, ZC3H13, ZC3H14, ZC3H18, ZC3H4, ZCCHC17, ZDBF2, ZFC3H1, ZFR, ZFYVE16, ZGRF1, ZHX3, ZMYM1, ZMYM2, ZMYM4, ZNF148, ZNF185, ZNF207, ZNF280C, ZNF281, ZNF318, ZNF384, ZNF451, ZNF462, ZNF516, ZNF532, ZNF609, ZNF638, ZNF687, ZRANB2, ZYX

Column: mmc5.xlsx-EED-PreyGene
Caption: Supplemental Table S5
Genes (778): ABHD14B, ACACA, ACACB, ACIN1, ACOT1, ACTN3, ADAR, ADNP, AFF4, AHCTF1, AHNAK, AHNAK2, AHSA1, ALMS1, ANAPC4, ANKRD17, ANLN, ANP32E, ANXA1, ANXA2, ARF3, ARFGAP1, ARGLU1, ARHGEF4, ARID1A, ARID1B, ARID2, ARPIN, ASCC3, ATF7IP, ATG2B, ATP5F1A, ATP9B, ATR, BAG3, BAZ1A, BAZ1B, BAZ2A, BAZ2B, BBX, BCL9, BCL9L, BCLAF1, BMS1, BOD1L1, BOLA2, BOP1, BPTF, BRD4, BRIP1, BTAF1, CACNA1E, CACYBP, CALD1, CAPZB, CBX3, CCAR1, CCAR2, CCDC174, CCNK, CCNT1, CCT8, CD2AP, CDC37, CDC5L, CDK11B, CDK12, CDK2, CDK7, CDV3, CEBPZ, CENPC, CENPF, CENPT, CFAP91, CFDP1, CFL1, CFTR, CHAMP1, CHD3, CHD4, CHD7, CHD8, CHERP, CHMP4B, CHMP5, CHORDC1, CHTF18, CIAPIN1, CIC, CKAP5, CLINT1, CMTR1, CNN2, CNN3, CNTN5, COIL, COPG2, CORO1B, CPNE3, CPSF6, CREM, CRK, CRKL, CRNKL1, CSE1L, CSRP1, CSTF2, CSTF2T, CTCF, CTDP1, CTSB, CTTN, CWC15, CWC27, CWF19L2, CYLD, DBN1, DCAF13, DCD, DDA1, DDX10, DDX18, DDX21, DDX39A, DDX39B, DDX41, DDX42, DDX49, DDX5, DEK, DFFA, DHRS2, DHX15, DHX16, DHX9, DIAPH2, DIDO1, DKC1, DNAH14, DNAJC8, DNMT1, DNTTIP2, DOCK9, DSP, DUT, DVL2, DVL3, ECT2L, EDF1, EED, EEF1A1, EEF1A2, EEF1D, EEF1G, EEF2, EFHD2, EHMT2, EIF2S1, EIF3D, EIF4A1, EIF4B, EIF4H, EIF5, ELF2, ELOA, ELP4, EMD, EMSY, ENO1, EP400, ERC1, ERH, ERO1A, ESF1, EVPL, EXOSC10, EYA3, EZH1, EZH2, FABP5, FAM107B, FAM193A, FAM32A, FAM50A, FASN, FBF1, FEN1, FHL1, FIP1L1, FKBP4, FLNA, FLNC, FLYWCH2, FMNL1, FMR1, FN3KRP, FNBP4, FOXK1, FSCN1, FTSJ3, FUBP1, FUS, GABPA, GAPDH, GART, GATAD2A, GATAD2B, GEMIN5, GIGYF2, GLRX, GLYR1, GMPS, GNL2, GPATCH1, GPATCH4, GPATCH8, GPKOW, GSE1, GTF2A1, GTF2E1, GTF2E2, GTF2F2, GTF3C1, GTF3C4, H1-0, H1-10, H1-2, H1-4, H2AC12, H2BC13, H3C1, H4C1, HAT1, HCFC1, HDAC1, HDGF, HDGFL2, HEATR1, HEATR5A, HEXIM1, HIVEP1, HJURP, HLCS, HMGA1, HMGB1, HNRNPA0, HNRNPA1, HNRNPA2B1, HNRNPA3, HNRNPC, HNRNPD, HNRNPDL, HNRNPF, HNRNPH3, HNRNPK, HNRNPL, HNRNPM, HNRNPR, HNRNPU, HNRNPUL1, HOOK1, HP1BP3, HSF1, HSP90AA1, HSP90AB1, HSP90B1, HSPA1A, HSPA5, HSPA8, HSPB1, HSPH1, IARS1, IFI16, IFIT3, IK, ILF3, ILKAP, INTS12, IP6K1, IQCN, IRF2BP2, ISY1, JMJD1C, JPT1, JUN, JUNB, JUP, KATNA1, KBTBD7, KDM3B, KHDRBS1, KHSRP, KIAA1143, KIF23, KIF3B, KIF4A, KMT2A, KMT2B, KNL1, KNOP1, KPNB1, KPRP, KRI1, KRT18, LARP1, LARP7, LASP1, LBR, LCOR, LDHA, LDHB, LEMD3, LENG8, LGALS1, LGALS7, LIMA1, LIN54, LMNA, LRPPRC, LUC7L2, LUC7L3, LYPLA2, LZIC, MACF1, MAEA, MAGEA4, MAGEB2, MAGED2, MAGOHB, MAP4, MAST4, MASTL, MATR3, MCCC1, MCCC2, MCM3, MCM3AP, MCM4, MDC1, MED1, MEF2D, MEPCE, METTL14, METTL3, MFAP1, MGA, MICAL3, MIDEAS, MIS18BP1, MITF, MKI67, MLH1, MMRN1, MPHOSPH10, MRE11, MRTFB, MSANTD2, MSH6, MSRB3, MTA1, MTA2, MTUS1, MYBBP1A, MYH14, MYH9, MYOF, N4BP1, NACA, NACC1, NANP, NASP, NAT10, NBN, NCOA2, NCOA6, NCOR1, NCOR2, NEDD8, NELFA, NELFCD, NELFE, NES, NF2, NFAT5, NFIA, NFRKB, NIPBL, NKRF, NMT1, NOL10, NOL11, NOL8, NOLC1, NONO, NOP2, NOP56, NOP58, NPAT, NPM1, NR2C2, NSFL1C, NSRP1, NUCKS1, NUCLEOLIN, NUDC, NUDCD3, NUDT21, NUDT5, NUFIP2, NUMA1, NUMB, NUP153, NUP214, NUP50, NUP98, ORC2, OSBPL9, PABPN1, PAGE2, PALLD, PAPOLA, PAPOLB, PARP1, PARP14, PC, PCBP1, PCBP2, PCCA, PCCB, PCF11, PCM1, PCMT1, PCNA, PCNP, PDAP1, PDCD6IP, PDIA3, PDIA6, PDLIM4, PDLIM5, PDS5A, PDS5B, PES1, PGAM1, PGRMC2, PHAX, PHF12, PHF3, PHKA1, PINX1, PKM, PLEC, PLIN3, PLRG1, PML, PMS2, PNISR, PNN, POGK, POGZ, POLD1, POLD3, POLDIP3, POLH, POLR1E, POU2F3, PPIL4, PPM1G, PPME1, PPP1R10, PPP2R2A, PPP4R3A, PPP4R3B, PRDM2, PRDX1, PRDX2, PRDX3, PRDX4, PRDX6, PRKCSH, PRKDC, PRPF3, PRPF31, PRPF40A, PRRC2A, PRRC2C, PSIP1, PSMD1, PSMD4, PSMD8, PSME3, PSME3IP1, PSPC1, PTBP1, PTPN11, PTPN23, PUF60, PUS7, PXN, QRICH1, QSER1, RAB1A, RACK1, RAD21, RAN, RANBP2, RANBP3, RB1, RBBP6, RBL1, RBL2, RBM10, RBM11, RBM12, RBM14, RBM17, RBM19, RBM25, RBM26, RBM27, RBM33, RBM39, RBM5, RBM6, RBMX, RCC2, RECQL, RFC1, RFC4, RFX1, RIF1, RLF, RNF113A, RNMT, RPA1, RPL11, RPL13, RPL15, RPL18, RPL18A, RPL23A, RPL24, RPL27, RPL4, RPL5, RPL6, RPL7A, RPL8, RPRD2, RPS11, RPS14, RPS23, RPS24, RPS26, RPS4X, RPS6, RPS6KA1, RPS8, RPUSD2, RREB1, RRP12, RRS1, RSBN1, RSF1, RSL1D1, RSRC2, RTF1, RUNX2, RUVBL1, S100Z, SAFB, SAFB2, SAGE1, SAP130, SAP30BP, SARNP, SART1, SART3, SBNO1, SCAF1, SCAF11, SCAF4, SCML2, SDE2, SENP6, SERBP1, SERPINB3, SET, SETD2, SETX, SF1, SF3A1, SF3B1, SF3B2, SFPQ, SFSWAP, SH3PXD2B, SIN3A, SIN3B, SIX4, SLC25A3, SLC25A5, SLC4A1AP, SLTM, SLU7, SLX9, SMARCA4, SMARCA5, SMARCC1, SMARCE1, SMCHD1, SMTN, SNRNP200, SNRPA1, SNRPD1, SNRPD2, SNRPD3, SNRPN, SNW1, SNX1, SON, SOX9, SP100, SPEN, SPTBN1, SRFBP1, SRP68, SRRM1, SRRM2, SRSF11, SRSF6, SRSF7, SSB, SSH3, SSRP1, STAG1, STAT1, STAT3, STAU1, STIP1, STK38, STMN1, STRAP, SUB1, SUGP1, SUGP2, SUGT1, SUPT16H, SURF6, SUZ12, SYNE2, SZT2, TAF1, TAF2, TAF6, TAF7, TAF9, TAGLN2, TARDBP, TASOR, TASOR2, TBC1D8, TCERG1, TCF20, TCOF1, TCP1, TEX101, TEX15, TFIP11, THOC2, THRAP3, TIPRL, TLK2, TLN1, TMPO, TMSB4X, TOP2A, TOP2B, TOX4, TP53BP1, TPM3, TPR, TPX2, TRA2B, TRIM28, TRMT5, TRMT6, TUBA1B, TUBA3E, TUBB, TUBB3, TUBB6, TUFM, TWF2, TXN, TXNDC12, TXNL1, U2SURP, UBA3, UBC, UBE2O, UBR5, UBXN7, UFD1, UIMC1, UQCRC1, USP14, USP15, USP28, USP36, USP5, USP7, UTP14A, VCPIP1, VDAC2, VIM, VPS33A, WAC, WAPL, WBP11, WDHD1, WDR33, WDR36, WDR43, WDR70, WDTC1, WIPI1, WIPI2, WRNIP1, XAB2, XPC, XRCC1, XRCC6, XRN1, XRN2, YAP1, YBX1, YEATS2, YLPM1, YWHAB, YWHAQ, YWHAZ, YY1, ZBTB21, ZBTB33, ZBTB9, ZC3H11A, ZC3H13, ZC3H14, ZC3H18, ZC3H4, ZCCHC17, ZDBF2, ZFC3H1, ZFR, ZFYVE16, ZGRF1, ZHX3, ZMYM1, ZMYM2, ZMYM4, ZNF148, ZNF185, ZNF207, ZNF280C, ZNF281, ZNF318, ZNF384, ZNF451, ZNF462, ZNF516, ZNF532, ZNF609, ZNF638, ZNF687, ZRANB2, ZYX

Column: mmc5.xlsx-ERCC8-Prey; mmc5.xlsx-ERCC8-PreyGene
Caption: Supplemental Table S5
Genes (695): AAK1, AASDH, ABR, ACACA, ACACB, ACIN1, ACOT1, ACTBL2, ADAR, ADNP, AHCTF1, AHCYL1, AHNAK, AHNAK2, AHSA1, AIP, ALDH3A2, ALDH9A1, ALMS1, ANKRD17, ANLN, ANXA1, ANXA2, AP3B1, API5, ARCN1, ARF3, ARFGAP1, ARHGAP29, ARID1A, ARID4A, ARPIN, ATAD3B, ATXN2L, BAG3, BAZ2A, BCL2L2, BOLA2, BRD4, BRIP1, BUB1B, CACNA1D, CACYBP, CALD1, CAMSAP1, CAP1, CAPZB, CCAR2, CCDC124, CCDC15, CCDC174, CCDC25, CCNK, CCNT1, CCT2, CCT3, CCT4, CCT5, CCT6A, CCT7, CCT8, CD2AP, CDC37, CDC5L, CDC73, CDCA5, CDK11B, CDK2, CDK4, CDV3, CEMIP2, CEP162, CEP170, CEP57L1, CFDP1, CFL1, CHAMP1, CHD4, CHD7, CHD8, CHERP, CHMP2B, CHMP4B, CHMP5, CHORDC1, CIAPIN1, CIP2A, CKAP5, CLIC1, CLINT1, CLN5, CNDP2, CNN2, CNN3, COIL, COL12A1, COMMD8, COPG2, COPS5, COPS7A, COPS7B, CORO1B, CPSF3, CPSF6, CRK, CRKL, CRNKL1, CROCC, CSDE1, CSMD2, CSRP1, CSTB, CSTF2, CSTF2T, CTPS1, CTTN, CUL4A, CWC15, CWC27, CWF19L1, DBN1, DBNL, DCAF13, DCP1A, DCP1B, DCTN1, DDA1, DDB1, DDHD1, DDX10, DDX21, DDX3X, DDX42, DDX5, DEK, DENND4C, DHX15, DHX16, DHX29, DHX38, DHX9, DLG1, DLGAP5, DNAH12, DNAJB1, DNAJC7, DNAJC8, DNM1L, DNMBP, DNMT1, DPYSL2, DPYSL3, DPYSL4, DSC1, DSG1, DSP, DST, DVL2, DVL3, DYNC1LI1, ECPAS, EEF1A1, EEF1A2, EEF1D, EEF2, EFHD2, EFTUD2, EIF2A, EIF2S1, EIF3D, EIF3F, EIF4A1, EIF4B, EIF4E, EIF4G2, EIF4H, EIF5, EIF5A, EIF5B, ELF2, ELOA, ELP4, EMSY, ENO1, EP400, EPB41, EPS15L1, EPS8L2, ERBIN, ERCC6, ERCC6L, ERCC8, ERH, ESF1, ESPL1, ESRP2, ETF1, EVC2, EXOSC10, EZR, F8, FABP5, FAM107B, FAM171A2, FAM50A, FAM91A1, FASN, FEN1, FHOD1, FKBP4, FLNA, FLNB, FLNC, FLOT1, FLYWCH2, FOXK1, FTSJ3, FUBP1, FUS, G3BP1, GAPDH, GATAD2A, GATAD2B, GEMIN5, GGA3, GIGYF2, GLMN, GMPS, GNL2, GPATCH11, GPKOW, GSDME, GTF2A1, GTF2E2, GTF2F1, GTF2F2, GTF3C4, GTF3C5, H1-0, H2AC11, H4C1, HAUS6, HCFC1, HDGFL2, HDLBP, HEXIM1, HGS, HLCS, HMGB1, HMMR, HNRNPA0, HNRNPA1, HNRNPA2B1, HNRNPD, HNRNPDL, HNRNPF, HNRNPH3, HNRNPK, HNRNPL, HNRNPM, HNRNPR, HNRNPU, HS1BP3, HSP90AA1, HSP90AB1, HSPA1A, HSPA4, HSPA5, HSPA6, HSPA8, HSPB1, HSPH1, IBTK, IFFO1, IFI16, IFIT5, IFT172, IFT74, IGBP1, IK, IL18, ILF3, INTS12, INTS2, IPO7, JMJD1C, JPT1, JUNB, JUP, KEAP1, KHSRP, KIF21A, KIF4A, KLC1, KNL1, KRT18, LARP1, LASP1, LCP1, LDHA, LDHB, LENG8, LGALS1, LIMA1, LIN54, LPP, LRBA, LSG1, LSM14B, LUC7L2, LUC7L3, LUZP1, LYPLA2, LZIC, MADD, MAGEA4, MAGED2, MAP3K14, MAP4, MAP4K5, MASTL, MAZ, MCCC1, MCM4, MDC1, MDN1, MED1, MED23, MEF2D, METTL14, MFAP1, MIDEAS, MIS18A, MKI67, MLH1, MORC2, MRE11, MRTFB, MSH6, MSN, MTR, MYH9, MYO1B, N4BP1, NACA, NACC1, NANP, NAP1L1, NASP, NBN, NCAPH, NCK1, NEDD8, NELFA, NELFCD, NELFE, NES, NHLRC2, NOB1, NOL11, NOLC1, NONO, NOP2, NOTCH2, NPM1, NSFL1C, NT5C2, NUCLEOLIN, NUDC, NUDCD3, NUDT5, NUMB, NUMBL, NUP214, NUP50, NUP88, ORC2, OSBPL9, PABPC1, PABPC1L2A, PABPN1, PAGE2, PAICS, PAK2, PALLD, PALM2AKAP2, PAPOLA, PAPOLB, PARP1, PATL1, PBK, PC, PCBP1, PCBP2, PCCA, PCCB, PCMT1, PCNP, PDAP1, PDCD5, PDCL, PDCL3, PDLIM4, PDLIM5, PDLIM7, PEA15, PES1, PEX7, PFDN2, PFDN4, PFDN5, PFDN6, PFKL, PFN2, PGAM1, PGRMC2, PHAX, PHF3, PIH1D1, PKM, PLEKHA5, PLIN3, PLRG1, PML, PMS2, PNN, POLD1, POLD3, POLH, PPIA, PPID, PPIL4, PPME1, PPP1R10, PPP1R13L, PPP4R1, PRDX1, PRDX6, PREX1, PRKDC, PRMT7, PRPF3, PRPF31, PRPSAP2, PSMD2, PSMD4, PSMD8, PSME3, PSME3IP1, PTK2, PTPN1, PTPN23, PUF60, PUS7, PXN, RAB11FIP5, RAB1A, RACK1, RAD54L2, RAN, RANBP1, RANBP2, RANBP3, RANGAP1, RAPGEF4, RARS1, RBBP6, RBM10, RBM11, RBM25, RBM26, RBM27, RBM33, RBM39, RBM5, RBMX, RFC1, RFC4, RIPK2, RNF113A, RNMT, RPA1, RPAP3, RPL11, RPL13, RPL14, RPL15, RPL17, RPL18, RPL18A, RPL24, RPL27, RPL27A, RPL3, RPL4, RPL6, RPL7A, RPL8, RPLP2, RPS15A, RPS16, RPS2, RPS20, RPS23, RPS3, RPS3A, RPS6, RPS6KA1, RPS8, RPUSD2, RTCB, RTF1, RTN4, RUVBL1, RXFP3, S100A8, S100A9, SAFB, SAP130, SAP30BP, SART1, SART3, SDAD1, SEMA6B, SERBP1, SERPINB12, SET, SETX, SF1, SF3A1, SF3A3, SF3B1, SF3B2, SFPQ, SH3KBP1, SH3PXD2B, SHC1, SHCBP1, SIN3B, SIRT2, SKA3, SLAMF1, SLC25A5, SLC4A1AP, SLK, SLX9, SMARCAD1, SMCR8, SMTN, SNAP29, SNRPA1, SNRPD1, SNRPD2, SNRPD3, SNRPG, SNW1, SNX1, SNX17, SNX2, SNX5, SON, SOX9, SP100, SPAG5, SPTBN1, SRFBP1, SRP68, SRRM2, SRSF11, SSB, ST13, STAM2, STAT1, STAT2, STAT3, STAU1, STIP1, STK38, STMN1, STRAP, STXBP5, SUB1, SUGP1, SUGP2, SUGT1, SWAP70, SYNPO, SZT2, TAF1, TAF7, TAF9, TAGLN2, TANC1, TASOR2, TBC1D32, TBC1D8, TBCB, TCERG1, TCF7L2, TCOF1, TCP1, TDP2, TECTB, TFCP2, TFIP11, THOC2, THRAP3, TIPRL, TJP1, TLN1, TMPO, TNS1, TOMM34, TOP2A, TOX4, TPM3, TPR, TPX2, TRIM25, TRIM28, TRIM36, TRIP6, TRMT5, TRMT6, TTC1, TTC4, TTC9C, TTF2, TTN, TUBA1B, TUBA3E, TUBB, TUBB3, TWF1, TWF2, TXN, TXNDC9, TXNL1, TXNRD1, U2SURP, UBAP2, UBAP2L, UBC, UBE2M, UFD1, UNC45A, USP14, USP15, USP5, USP7, UVSSA, VBP1, VCPIP1, VDAC2, VIM, VPS72, WAPL, WBP11, WDHD1, WDR33, WDR36, WDR43, WDR70, WIPI1, WIPI2, WWOX, XAB2, XRCC6, XRN1, XRN2, YAP1, YEATS2, YKT6, YLPM1, YWHAB, ZBTB21, ZBTB33, ZBTB9, ZC3H11A, ZC3H14, ZC3H15, ZC3H18, ZC3HAV1, ZFR, ZGRF1, ZMYM4, ZNF185, ZNF280C, ZNF281, ZNF451, ZNF532, ZNF638, ZNRF3, ZRANB2, ZYX
